Paper: PMC12394655 (part 3 of 3)
Gene lists read by software from the paper's tables and supplementary files (Rummagene). Names were converted to human gene symbols, whatever the organism studied; row order is not kept.

Column: 41598_2025_10031_MOESM2_ESM.xlsx-ST4-Protein; 41598_2025_10031_MOESM2_ESM.xlsx-ST6-Protein
Genes (65): ACHE, ACRV1, ALMS1, ANXA1, APOE, ATRN, C8B, CA6, CCL21, CCL27, CD7, CDH15, CGA, COL28A1, CPE, DDR1, DSG4, EDDM3B, FSHB, GLA, GSTA3, HS6ST2, IL13RA1, IL19, IL33R, INPP5D, INSL3, KCNH2, KLK3, KLK4, KYNU, LDLR, LEFTY2, LRRC38, MCEE, MEGF9, MSTN, NCAM1, NOP56, NPTX2, OBP2B, OSMR, P4HB, PAEP, PDGFA, PLA2G2A, PLB1, PZP, S100A12, SERPINB9, SHBG, SNAP25, SRPX, SSC4D, SUSD4, TEX101, TGFB1, TOP1, TPPP3, TSPAN1, TSPAN8, TTR, VEGFD, WFDC12, WNT9A

Column: 41598_2025_10031_MOESM2_ESM.xlsx-ST7-Proteins; 41598_2025_10031_MOESM2_ESM.xlsx-ST8-exposure; 41598_2025_10031_MOESM2_ESM.xlsx-ST9-exposure
Genes (7): CDH15, EDDM3B, NCAM1, PAEP, PZP, SUSD4, TSPAN8
